Source: Rummagene, which extracts columns of genes from supplementary tables. Genes are given as human symbols even where the study used another organism, and not in the table's order.

Genes (1253): IL17D FLT4 PNMA8A SLCO3A1 HMGCR CEACAM19 LSR TNFRSF8 PRODH HRG CALCA ARSJ TNFRSF13C ATP6V1A SEC14L5 ST3GAL1 USP22 ADGRA2 RTP4 TAF5 LDOC1 CDKL5 KREMEN1 P4HA2 CHRM3 TSPAN32 CORO2B MYO1D HOXA9 ANKRD6 PROC ANKRD22 ITCH SLC7A9 MAEL RNF216 RBM46 CLIP1 LARP7 EDA PRPF18 ARHGAP18 TKTL1 KLRG2 EIF4G3 TUBA1A PLAUR MYC FUBP3 FAM221A SURF2 UPP2 IGFBP3 NYNRIN MYH6 PHLDB3 PLCL2 TMEFF2 CLCN4 GAREM2 FOXA1 PLBD1 SLC40A1 PKP2 RSPH4A TEX11 CDR2 RASGEF1C UGGT2 STRA8 KLF12 SOCS7 HHIP PCLO LONRF2 CCRL2 FES PIEZO2 SYT12 PRAMEF17 KCNH6 PDE6A CCSER1 CDK15 FYTTD1 ANO10 HENMT1 TMEM38A ANGPT1 AGMAT MANSC4 TSC22D3 MISP NDNF NIN HMCES LHFPL6 RHBDD1 SLC6A1 POU4F2 CACNA2D1 TPO PDZRN3 KCNIP3 ACTN2 ABCA3 FAM219A RBFOX2 MARF1 PXN PAM CYP1A2 PTGES3 NGB IMPACT DCC DR1 LANCL3 RHOQ CSF2RA FLRT1 YTHDF2 SERF1A COX7B2 SLC25A34 OTUD6B PLCD4 PTPRU LNX1 MYO1B RHOB PCNX2 HOXB13 THRSP CLIP3 BFSP2 TMED3 RAPGEFL1 BAMBI HAS3 SLC30A2 RAB15 DLG1 BRINP3 SLC35H1 PAPSS2 ITPR2 MYZAP NUP58 DMC1 GALNT3 MET VGLL3 B3GNT3 SLC34A2 HOXC10 MAL CDT1 WDR37 MFSD2B BLOC1S5 PNLIPRP2 ATP2B2 TEX101 SFN FAM124B DBT SPIN4 DNAAF5 MGLL GPC1 RIN2 TDRD1 RSPO2 MMP12 OXSM CUBN FUT9 RETREG2 LGALS3BP KLHL7 MKX GPX8 HAPLN4 CDHR1 TLL1 SMIM3 ARHGEF28 ZMAT3 DSCC1 DLG4 SLC35G2 PLS1 STOX1 FOLH1 TRPV4 CX3CL1 SLC39A6 TTF2 HTR3A TOM1L2 SKP2 IMPDH1 MYBPC3 FOXRED2 UNG ATP6V0A4 BMI1 PKN3 SLC60A1 TRIM50 PTPN20 PHACTR3 DTYMK RAB11A NKX6-2 MSRB3 FAM3B CASP7 NCCRP1 SCG3 COLEC12 FNDC3B DDHD1 MAK NEFH PRAMEF25 PDCL PTPRO EGLN3 INPP4B ERO1B TAT LEFTY1 MZB1 ACKR5 PAICS CHRNA7 TMEM184B SV2A RFLNB HOXA1 MGAT4C TAGLN3 PPP3CC FAM171B MAGI2 SLC41A2 RRS1 DNAJA4 SRGAP1 CCDC68 MYO7A ARMCX3 DCP2 BRMS1L GSTM5 FETUB RNF2 MPEG1 NDEL1 SH2D5 RIN1 CASR PCSK5 MARVELD2 GDPD1 LMO1 SFRP2 H1-1 GNG3 KBTBD8 EMP1 CACNA1G CDH3 TFAP4 HSPB8 RIPK4 CIDEA PDS5B SLC25A53 PIANP P2RY6 PDE4C TAPBPL ARHGEF5 IHO1 DNAJB14 CARMIL2 SYT4 RASSF3 SYT17 FBXO10 BHMT2 SLC23A1 MUTYH PLCXD2 CSRNP2 HAPLN3 SLC25A31 SLC22A7 PACS2 SIRT6 MOXD1 TRMO KIF21A NRCAM MALL CPEB2 MYB SFXN1 SOX21 GALNT1 DBX2 MYH7 COX6B2 TBC1D16 LMBR1L MANF FFAR2 CEBPA GAL3ST3 ARMCX2 PROB1 HSPA5 CYSLTR2 MRPL18 LETMD1 RRAGB TDRKH HSD17B2 C7 RB1 FAM124A SUSD5 RAB3IP PTCHD4 ARHGEF38 SMIM10L2A PAQR9 SPESP1 CCDC85A FMN1 ENC1 COL5A2 GNB4 ATP1B2 SPNS2 NOD2 BICC1 INSL3 BST2 POF1B STK26 CLSTN3 INAFM1 DNM3 RPH3AL GPR157 COL6A3 DRC9 KRT8 FMN2 LPL BTBD18 ABCB5 PDPN NT5E ZNF112 ALCAM SUZ12 SEMA6D MED12L GRIA1 THTPA LMX1A SPTBN2 IRF5 PRAMEF8 TMEM116 IL7 FCGBP SUMO1 OBSCN GPRC5C ADCY7 SPOPL ALDH1L2 CD3E WNT6 JPH1 YBEY KLHL29 SKP1 HOXA7 MCM6 PRDM10 BIN1 SLC5A1 EIF4EBP2 TGFB3 VNN1 TMEM50B FKBP6 PGAP4 HAT1 ADGRV1 RNF103 B3GAT1 KBTBD6 TTC21B TMEM45B ZDHHC23 S100A6 GMNC HS6ST1 HMGN3 MPPED1 EXOC3L2 CHSY3 TCHH ADAMTS10 POLD1 DNAJC3 CHRNA4 TENT5A FBXO8 ST18 ST6GALNAC6 POU4F3 DPP6 MERTK SGK3 NUDT16L1 RAB10 GABRA1 DHRS3 SERPINE2 HSPA4L VLDLR BAG2 IRS1 CLDN11 RCSD1 PDLIM3 ARAP3 LARP4 COCH PELI3 FAM131C TDRD3 OLIG3 NDUFAF7 UST ARMCX1 CHST1 WAS MYO16 GAREM1 ST8SIA5 TIPE2 RNF144B BHLHA15 CCDC172 GRAMD2A MOB3C SLC9A8 GFOD1 HEG1 GNA14 SYT1 IL13RA1 HOXC11 MARVELD3 HSPA1A FHL2 ST6GAL2 LRRN1 ANKRD33B DIPK1A STK31 CAMKK1 MAGT1 PENK SERPINH1 LENG9 CTNNA1 ECE1 HSPBP1 LRRC8C ECEL1 NR6A1 ZCCHC12 WDR77 SLIT3 GAD1 FOXN4 NFATC3 AHNAK NACAD SLAIN1 CNTN2 CEND1 HDC SLC7A6 GNB5 LRRC8B ASB1 LMO2 TLCD3A MELTF UPB1 CD6 CALML4 ZNRF2 SPRYD3 UCHL1 CEMIP2 PARP14 MAP3K15 SEL1L FBN1 SMPDL3A TACSTD2 PLS3 SPZ1 ROBO2 LPAR6 SLC7A4 CRISPLD1 VIPR1 ATL3 KIF3B RGMA SLC28A1 CLEC10A CCDC126 SLC51A TTC32 VSX2 CLGN GRIN1 BHLHE41 AICDA BTLA NDN TRIP12 RNF6 MEP1B RIMS4 RFXAP IDI1 MTF2 ASPHD2 CNOT12 PRR19 DTX4 CFAP206 MLXIPL TMEM79 SEC14L4 HDGFL3 SCAMP1 APBA2 SP110 WFIKKN2 NALF2 BMP4 BOLA1 NUP62CL CSGALNACT1 SYCP1 CCDC40 RAD54B WNT9A TERF1 ADH7 HSP90B1 KCNS1 HJV FLRT3 RHBDL2 MAK16 ACSL4 LBH SOX11 MTCL3 ACSL1 ASPA C2CD2 NUCKS1 BDNF PDGFRA RASIP1 TRIM62 VAX2 FAM135A ZKSCAN2 ASPH ARHGEF37 CD34 SNCA KRT222 SEZ6L HOXD9 TEF ZBTB18 CAMK2D GRIN2A MAP9 FAM20C MICU2 HIPK1 SYT13 SP140 TRNP1 FZD9 STK33 RGS16 SEPHS2 PARM1 SH3GL3 CEACAM20 BCAP29 MYL9 EML6 SOAT1 TASOR2 RND1 CSDC2 NFAM1 ARSB POPDC3 SPECC1 TINAGL1 ABCA1 TAF9B GLCE CILP2 TMPRSS5 PLEKHA6 DDHD2 SLC32A1 SLC25A40 USP26 USP51 ANKRD37 BECN1 SLC24A5 SACK1G OPRD1 CD177 TSPAN1 SCML2 PDIA6 FAM184A PPP1R3C THBS1 DYNC1I1 EXOC3L1 TMEM184A LGALS4 MFSD6 TRAPPC10 AEBP1 NBL1 FGF1 TTC39A MEST CDS1 TRIM24 NRK ERFE CHST11 GJA1 EDIL3 BBS10 SETBP1 TRIM47 SPATS2L TRPC3 MMP2 CHST7 RPF1 UBE2QL1 E2F2 PI16 CLCN1 GBX2 UNC13B PCOLCE2 TGFA TTLL7 SLC47A1 CLXN PCTP EVX1 RHOF LGI2 CD302 CNTNAP3 CCDC86 SOX4 HESX1 PCSK9 CAVIN3 P2RY2 NAP1L5 NSMF CACNA1S TUBB4A SH3BGRL2 BCHE SLFN12 KCNK12 NOVA2 CDC50B EPHA1 ID1 MYO5B PFKM OBI1 KLHL5 ATF2 DERL3 SLC16A4 ANTXR1 JUN ELOVL4 THSD4 PPP1R16B SCRN3 KCNK1 DPYSL5 INA CDKL1 PTPRE ERLIN1 FZD3 CSK DNAH8 PDPR ACKR4 FAM217B DLGAP2 COQ10B LINGO3 TANC2 EGF CYB5D1 COL11A1 MAGEL2 ETV5 HS3ST1 PRELID3A EMC2 CNPPD1 MOCOS NXF2 SASH3 CDC42EP5 MMP14 FLACC1 NBEA TMEM130 SH3BP5 ADAD1 CHIT1 BHMT AASS SGCZ CRY2 TGM3 MOV10L1 TGFBR1 CDC42EP1 GPX6 H2AX BTBD19 CLIC6 EHD3 ZAN AIRE IMPA1 TSPAN13 RBP1 IST1 GNAO1 CPEB4 PDGFRL IGFBPL1 LUM UNC13D SEMA7A TSPAN7 MAFK JMY ARHGDIB HAPLN1 RCE1 CATSPERD PRPSAP2 CYBRD1 AR LPCAT2 ENPP5 BAIAP2 COPZ2 RASD2 PLA2G4A MICALL2 CCDC158 NPTX2 NKX6-3 GYG1 DAGLB HSD17B7 NETO2 TES NXPE4 MRC2 KANTR ATXN1L SPG7 TFCP2 PELI2 PITX2 KIF1A PDE4B CGRRF1 SP5 NCAN TBC1D4 SEMA6A SYNPO2 BEND6 ENTPD5 MAP6 DUSP10 TAOK3 MRGPRX2 APCDD1 SCUBE3 STARD10 SVOPL NECAP2 TMEM266 SPATA2 RANBP3L FBXO41 CHPF2 PPP1R3B TTLL9 MAEA E2F4 TDRD5 PRSS16 RDH5 B3GALT1 ELL NAAA DAP RHCG BOC POLR3G LRRC59 RTP2 UBE2J1 SLC4A4 SLC16A10 ACSM4 TNNC2 ABO XKR5 DACT3 ASB13 POU6F1 PITPNM1 ADGRG1 FRZB FICD GPR162 SLC2A6 PRAMEF6 RNF144A HSF5 HYOU1 SIRT4 PIWIL2 PFN2 MUC13 POLA1 CBLN1 XIAP PIAS3 CPB2 CHST15 ELF1 FAM199X GLS ZHX1 TACR3 HPSE PXDC1 CORO2A DOT1L HOOK1 PTBP3 XK URGCP LRRC1 MEGF11 ESRP1 OARD1 LUZP1 IL17RA LRRC3B TRIM17 ZCCHC10 CCND2 ACOT1 LRRC75A LIPG TDRD9 CHST10 NELL2 KCNJ3 FRAS1 PIWIL1 TIA1 ARRDC3 MFSD2A SOS2 CCND3 TUFT1 UGP2 SMIM14 CLMP ATP6V1C2 RASGEF1B SFRP5 SYCP3 PRSS35 LIX1 TMEM63A NCBP3 MFAP3L PPP2R2C PLA2G4C TMEM141 PGAM2 LHFPL2 MAN1A2 LSS INHBB RAB27A SLC30A4 GLIPR2 CORT DAZL MYO1G HMGA2 DAB2 UCMA RUNX3 TBCB FAM174B SERPINB9 BIRC7 KCNQ5 PPP2CB SIDT1 CTCFL NUDT11 WIF1 PHTF2 ATP1A3 SURF4 BICD1 GRID2IP RMI2 PRKCE EHD2 POPDC1 APC2 ANK2 TNC BSPRY OTUD6A TLX2 GLIS2 UBTFL1 NAALADL1 SLC16A13 NRSN2 CITED1 MYLIP ANKRD34B LURAP1L IER5 GPD2 SMC1B MLPH ELMO1 PPP1R9A GNAZ BMP7 TIMP3 NHS NCALD TMOD2 GRAMD1C DNAJB4 ZBTB32 TUB RELN SLC44A3 SHISAL2B MYRIP CMTM3 MYRF MICAL1 ATCAY NMNAT2 FGF17 NRM DHRS7 SH3RF2 SHOC2 PCDHA11 HNRNPH3 PTGS2 NUCB2 GRIA4 ECHDC3 NLGN2 TGFB2 MEGF9 TRIOBP FPGS STING1 TMX4 PRKCH CRYGD CCL25 YJEFN3 CLCN5 ARPIN MAGEE1 NOD1 VASN EPCAM F11R DLL1 GRPR PPP4R3B TRMT1L ZFPM1 DGAT2 FEM1B DALRD3 THOC6 EID1 MMP16 COL20A1 SCD TXNDC11 ERAP1 PAK6 BUB3 ATL1 ROR1 DOK5 HAUS2 PITHD1 ST8SIA2 SYCP2 PGBD5 PABIR1 S100A3 TAFA5 EPS8L2 TFF2 SEMA3C UBN1 ZMAT4 PKIA MVB12B RNASEH1 TMPPE CAMK1D TVP23A JRKL CPE PPP1R36 AIG1 HID1 CBX5 KCNC4 AP3M2 STK36 MESP2 IL4I1 CLU NFASC DCBLD1 TUBB3 KDF1 LYSMD2 GPR153 MXI1 ARHGEF33 RAB39B SOBP CPM HYCC1 SIX5 HSPA1B ADGRB3 ADRB2 PTP4A2 SAMD5 CD200 CDC14A CCL3 HES6 SLC7A14 PXYLP1 SLC22A23 NADSYN1 TRANK1 GSS FFAR3 POLR2K DSEL POLN MAML2 SDR39U1 VSIR TOB2 ARMCX6 PRDM16 ANKRD45 NLRC4 CXADR WASF2 MAPK8IP2 ELN FNDC5 TEK SYCE1 PLEKHG4 TICAM1 UBE3A DNAH17 TTYH1 ZNF292 TLR2 DDX4 ADGRG5 ZCCHC18 CBX4 IGLL1 TBC1D12 CBL DUSP1 CGN IL23A SMIM10L1 FMR1 SORBS2 PRNP FAM111A SNX17 TULP4 TRPC1 EXTL2 CADPS2 RYR3 PRDM11 ARG2 TAF7L SCAF1 APOB MACROD2 TBX18 JAM3 OCLN DPYS APH1B NEDD9 GATM SDC4 CASP2 H2AJ SUSD3 HTR5A SERPINI1 PADI2 HERC3 TDRD7 PEX14 IRGM IL4R RSPH6A PAG1 ACOT2 CYBB SNRNP35 CTNNA2 CHSY1 RETREG1 P2RX4 KRT79 WFS1 NRP1 MLF1 RTN4RL1 PRIMPOL ABRA MAPRE3 ACAN POGK OTOG COL23A1 KASH5 MECOM KCNF1 RECK EPS8L1 KLF15 CRB3 TMPRSS12 DMAC2L ROM1 NAALAD2 GPR4 MOGAT2 CXCL14 DNAH6 TNFRSF25 FNIP1 PRPH STAG3 SERINC5 LMOD3 TBXT GUCA1A PDK4 TMEM92 ZFYVE16 TRIM56 ERMP1
Column: mmc5.xlsx-S5D-Unnamed_1
Caption: of 1,562 genes (adjusted p value < 0.01 and fold change >1.5) (Figure 4D; **Table S4**)  Table S4. Gene Expression after Trim24 Knockdown, Combined with ChIP-seq Peaks, Related to Figures 4D and 5A

Paper: PMC5101186 (part 2 of 2)
